Gene lists read by software from the paper's tables and supplementary files (Rummagene). Names were converted to human gene symbols, whatever the organism studied; row order is not kept.

Genes (65): CD2AP, SPPL2A, TREM2, INPP5D, PTK2B, NUP160, ARHGAP45, NYAP1, MEF2C, PICALM, TRAPPC14, CD55, APOE, MTCH2, CELF1, CLU, NDUFS3, NME8, C4A, AGFG2, PSMB9, SORL1, MAF, STYX, EED, WDR18, IQCK, HLA-DRB5, MS4A7, WWOX, PILRA, NDUFAF6, MS4A6A, MS4A2, GPSM3, PSMB8, YOD1, ADAM10, OARD1, HLA-DQA1, C1QTNF4, PSMC3, HLA-DRA, CNN2, ACP2, FAM131B, ECHDC3, FST, ACE, ADAMTS20, ADAMTS1, HLA-DRB1, HLA-DPA1, BIN1, EPHA1, SLC24A4, FERMT2, GAL3ST4, CR1, ABCA7, CASS4, RIN3, SPI1, EPHB4, MS4A4A
Column: 41467_2020_19622_MOESM3_ESM.xlsx-Supplementary_Table_3-AD_LOAD_GWAS_Genes
Caption: Supplementary Information

Paper: PMC7666177
